Paper: PMC10583213
Gene lists read by software from the paper's tables and supplementary files (Rummagene). Names were converted to human gene symbols, whatever the organism studied; row order is not kept.

Column: supplementary_file_1_tkad010.docx-3-21_common_predicted_targets_of_CDKN1A_in_miRTarbase_miRWalk_starBase_and_DIANA_Tarbase
Caption: negative control siRNA (si-NC) from GenePharma (Shanghai, China). The detailed sequences are shown in (**Table S1**)  Click here for additional data file
Genes (21): ABRACL F11R CPEB4 IGF1R TMOD3 FZD7 CLINT1 ADD3 VGLL4 ZFAND3 CDKN1A SERPINE1 SRGAP1 SP1 RTKN ADAM17 AP1G1 ARF6 TPM3 TMEM9B MDM2

Column: supplementary_file_1_tkad010.docx-3-33_common_predicted_targets_of_CAMK1D_in_miRWalk_miRDB_TargetScan_and_DIANA_Tarbase
Caption: negative control siRNA (si-NC) from GenePharma (Shanghai, China). The detailed sequences are shown in (**Table S1**)  Click here for additional data file
Genes (33): ABRACL ZBTB33 RLIM TPM3 RTKN SLC1A2 ARIH1 CAMK1D IPO7 TAGLN2 UBE2W ADPGK NEDD9 ADAM17 ARF6 GCLM TMOD3 SRGAP1 IGF1R PURA VEZF1 CLIP1 CAV2 VAPA G3BP1 PCSK5 RAB14 TULP4 SERPINE1 AP1G1 C5orf15 ADD3 MAPK4
